Paper: PMC13805093
Gene lists read by software from the paper's tables and supplementary files (Rummagene). Names were converted to human gene symbols, whatever the organism studied; row order is not kept.

Column: v1.xml-Table_1-Protein_Name; v1.xml-Table_2-Protein_Name
Genes (17): PDE5A, CDK2, AKT3, KDR, PAK4, BCL2, MAPK1, MDM2, MAPK8, MAP2K1, RPS6KB1, PTK2, CDK4, ABL1, KIT, EGFR, AKT1
